Gene lists read by software from the paper's tables and supplementary files (Rummagene). Names were converted to human gene symbols, whatever the organism studied; row order is not kept.

Genes (135): ABCC4 ABCG2 ADCY1 ADCY3 ADCY4 ADCY5 ADCY9 ADK AK1 AK6 AK7 AKR1C1 AKR1C2 AKR1C3 AKR1C4 AKT3 AMPD3 CREB3L2 CYP11B1 CYP11B2 CYP17A1 CYP19A1 CYP1A2 CYP21A2 CYP3A4 CYP3A5 CYP3A7 EP300 FOS FOXO1 FOXO3 GH1 GH2 GHR GHRHR GHSR GNAI3 GNAS GUCY2D HPRT1 HSD17B1 IGF1 IGF1R IGF2 IGF2R IGFALS IGFBP1 IGFBP3 IMPDH2 INS INS-IGF2 INSL4 INSL6 INSR IRS1 IRS2 JAK1 JAK2 MAP2K1 MAP2K2 MAP3K11 MAP3K4 MAP4K1 MAPK10 MAPK11 MAPK3 MAPK8IP3 MAPK9 MAPKAP1 MAPT MRAS NME2 NME6 NT5C1B NT5C2 NUDT2 PAPPA2 PDE1A PDE4C PDE6D PDE9A PDZK1 PIK3C2B PIK3CA PIK3R2 PKLR PKM RAB26 RAB29 RAB3D RAB3IL1 RAB5B RABEP2 RABGAP1L RABGEF1 RAF1 RASA2 RASIP1 RIN2 RRAS2 SH2B1 SHC1 SLC16A9 SLC17A1 SLC22A11 SLC22A12 SLC22A7 SLC2A9 SOAT1 SOCS2 SRD5A2 SSTR2 SSTR5 STAT3 STAT5A STAT5B TYK2 UGT1A1 UGT1A10 UGT1A3 UGT1A4 UGT1A5 UGT1A6 UGT1A7 UGT1A8 UGT1A9 UGT2A2 UGT2A3 UGT2B10 UGT2B11 UGT2B15 UGT2B17 UGT2B28 UGT2B7 XDH
Column: mmc4.xlsx-Supplemental_Excel_File_3-Core_gene
Caption: Data S3. Core gene implication results for INTACT and proximity-plus-knowledge-based method

Paper: PMC9892769
